Source: Rummagene, which extracts columns of genes from supplementary tables. Genes are given as human symbols even where the study used another organism, and not in the table's order.

Genes (6): AKT3, INPP5D, NFAT5, NLRP3, ROCK1, STAT3
Column: fnmol-14-744942.nxml--Downstream_targets
Caption: to regulate the microglial response in PD, including their pathogenic roles and therapeutic values (**Table 1**)  MiRNAs regulate microglial function involved in Parkinson’s diseasep62, p38, p-p65, MEKK3ROCK1STAT3AKT3SHIP1TNF-αNLRP3NFAT5

Paper: PMC8814625
